Paper: PMC5000519
Source: Rummagene, which extracts columns of genes from supplementary tables. Genes are given as human symbols even where the study used another organism, and not in the table's order.

Column: 12920_2016_Article_217.nxml--RefGene
Caption: in the top-rank 50 CpG islands of both genders. These are shown in Table **4**  CpG islands whose within-pair difference in methylation rates were wide in both men and womenMC3RKDM4BADRBK1CCDC28AC9orf171LHX8NCOR2
Genes (7): CCDC28A CFAP77 GRK2 KDM4B LHX8 MC3R NCOR2
